Source: Rummagene, which extracts columns of genes from supplementary tables. Genes are given as human symbols even where the study used another organism, and not in the table's order.

Genes (6): AKT1, FYN, MAP2K7, MAPK3, PRRT2, SRC
Column: oncotarget-06-27160.nxml--Targeted_kinases

Paper: PMC4694980
